Gene lists read by software from the paper's tables and supplementary files (Rummagene). Names were converted to human gene symbols, whatever the organism studied; row order is not kept.

Genes (5): GAPDH, ESR1, LIF, CNR1, VEGFA
Column: 1477-7827-11-46.nxml--Primer
Caption: Basel, Switzerland according to the manufacturer’s instructions. Complementary deoxyribonucleic acid (cDNA) was synthesized from **1**  Primer sequencesGAPDHER-alphaPRLIFVEGFiNOSCB1

Paper: PMC3671131
